Paper: PMC6509866
Gene lists read by software from the paper's tables and supplementary files (Rummagene). Names were converted to human gene symbols, whatever the organism studied; row order is not kept.

Column: 12859_2019_Article_2739.nxml--Target_genes
Caption: in gene, methylation, and miRNA microarrays, a total of 6155 DEGs, 266 Dmets, and **3**  Top 5 target genes and their top 4 regulator miRNAVEGFACCND1CDK6BCL2PTEN
Genes (5): BCL2 CCND1 CDK6 PTEN VEGFA
